Paper: PMC9614665
Source: Rummagene, which extracts columns of genes from supplementary tables. Genes are given as human symbols even where the study used another organism, and not in the table's order.

Column: fphar-13-909084.nxml--No_1
Caption: The information on the predicted targets and related molecular docking is shown in **Table 5**  Information of the compounds docking proteinsCHRNA7PPARABCL2L1METFGF1STAT3
Genes (5): RPS13, RPS15, RPS21, RPS23, RPS24

Column: fphar-13-909084.nxml--Gene
Caption: The information on the predicted targets and related molecular docking is shown in **Table 5**  Information of the compounds docking proteinsCHRNA7PPARABCL2L1METFGF1STAT3
Genes (7): BCL2L1, FGF1, FGF2, MET, PPARA, STAT3, VEGFA

Column: fphar-13-909084.nxml--Target
Caption: The information on the predicted targets and related molecular docking is shown in **Table 5**  Information of the compounds docking proteinsCHRNA7PPARABCL2L1METFGF1STAT3
Genes (6): BCL2L1, CHRNA7, FGF1, MET, PPARA, STAT3
